Source: Rummagene, which extracts columns of genes from supplementary tables. Genes are given as human symbols even where the study used another organism, and not in the table's order.

Genes (811): AADAC, AATF, ABAT, ABHD12, ABLIM2, ACE2, ACOX1, ACSF3, ACSS2, ACTN1, ADAM12, ADAM22, ADAMTS17, ADAMTS2, ADAMTS9, ADCK1, ADD3, ADGRB2, ADGRG1, ADGRL3, ADRA1A, ADSS2, AGBL4, AGPAT4, AIMP1, AK4, AKAP10, AKAP7, AKR1B10, ANKFN1, ANKHD1, ANKRD44, ANKRD52, ANKS1A, ANXA6, AOPEP, AP3S2, APBB3, ARFGEF2, ARFGEF3, ARHGAP12, ARHGAP17, ARHGAP20, ARHGAP21, ARHGAP23, ARHGAP26, ARHGDIB, ARMH4, ARSD, ASB7, ASPH, ASTN2, ATOSA, ATP11A, ATP5F1C, ATP7A, ATRX, ATXN7, AXIN1, BACH2, BAG4, BANK1, BANP, BCL2L13, BCOR, BEND5, BICD1, BIN3, BLOC1S4, BMP4, BMP8B, BMPR1B, BORCS5, BPI, BRD3, BRD8, BRIP1, BTBD7, BTN1A1, BTN3A2, C1D, C1QL4, C1orf21, C1orf94, C8orf88, CA2, CAB39, CABLES1, CACNA1G, CACNA2D1, CALHM1, CALML4, CAMKK1, CAMKMT, CAPRIN2, CAPZA2, CARMIL1, CASKIN2, CBLN4, CCDC43, CCDC68, CCDC69, CCZ1, CDH12, CDH8, CDHR3, CDK6, CDK9, CDRT4, CDX1, CDYL2, CECR2, CEP350, CEP85L, CFAP53, CHAT, CHD2, CHL1, CHRNA3, CHST15, CHSY1, CIBAR1, CLDN10, CLIP2, CLK3, CLSTN1, CMC1, CMIP, CNKSR3, CNOT6L, CNTFR, COG3, COL22A1, COL24A1, COL26A1, COL4A6, COL5A1, CORO2B, CPQ, CPXM2, CROCC, CSF3R, CSGALNACT2, CSMD2, CSNK1E, CTNNA1, CTNNA2, CUBN, CUL9, CYB5B, CYRIA, DCAF6, DCC, DCLK1, DCLK2, DCPS, DCTN1, DDX10, DDX42, DDX47, DENND5B, DENND6B, DEPDC1, DEPTOR, DHRS7, DIP2C, DIS3L2, DISC1, DLD, DLG1, DLL4, DMD, DNAAF2, DNAJC15, DNASE2B, DNMT3A, DOCK2, DOCK5, DOCK7, DOLK, DOLPP1, DOP1A, DPYSL2, DRD2, DRP2, DSCAML1, DST, DYM, DYRK4, DYSF, EBAG9, ECE1, ECSCR, ECT2, EEA1, EFTUD2, EGLN1, EIF2AK3, EIF4G3, ELAVL1, ELOVL4, ELOVL6, ELP3, EMSY, ENDOD1, ENOX1, EPB41, EPB41L4B, EPC2, EPHB2, ERC1, ESR2, ETS1, ETV7, EVA1C, EVL, EXOC3L4, EXOC4, EXOC5, EYS, FAM187A, FAM193A, FAM76A, FARP1, FAT3, FBXO32, FBXO42, FGD2, FGD4, FGD6, FGF16, FGFR2, FGFR3, FGFRL1, FIG4, FKBP8, FLVCR1, FMNL2, FNDC3A, FNDC3B, FNIP1, FOXN3, FRAS1, FRMPD3, FRMPD4, FRY, FSTL4, FUNDC2, FYCO1, FYN, GAD2, GADD45B, GALK1, GALNS, GALNT1, GALNT10, GALNT15, GALNT5, GALNT9, GAREM1, GATAD2B, GCAT, GCNA, GFRA4, GHITM, GIGYF2, GLG1, GLIPR2, GOSR1, GPC5, GPD2, GPR26, GPR63, GRAMD1B, GRB10, GRHL1, GRHL2, GRID1, GRIK2, GRIK3, GRIN2B, GRIP1, GRM7, GRSF1, GSE1, GSN, GTF2IRD1, HABP2, HADHA, HAGH, HAO1, HAVCR2, HDAC1, HDAC4, HECA, HEG1, HEPACAM2, HEY1, HHEX, HIP1, HIPK3, HIVEP2, HLX, HRAS, HS1BP3, HS3ST3A1, HS3ST3B1, HS6ST2, HTT, IFI6, IFNAR1, IFT140, IFT54, IGSF21, IL12RB2, IL17D, IMPA2, INKA2, INSC, INTS10, INTS6, IPMK, IPO11, IPO5, IPO8, IQSEC3, IRS1, ITGA11, ITGA8, ITGB1, ITM2B, ITM2C, ITPK1, ITPRID2, ITPRIP, JAM2, JARID2, JAZF1, JPT1, KANSL1, KANSL2, KBTBD12, KCNAB1, KCNB1, KCNC2, KCNG4, KCNH5, KCNJ3, KCNK13, KCNK2, KCNQ1, KCNQ2, KCNQ3, KCNT2, KCTD16, KDELR2, KDM1B, KDM2A, KIAA1755, KIAA1958, KIF1B, KIF5C, KIFC3, KLF12, KLHL12, KLHL28, KLHL32, KLHL38, KLHL7, LACC1, LAMB1, LAMC3, LAMP1, LBH, LBX1, LEMD3, LEPR, LFNG, LGR6, LHX1, LIFR, LLGL1, LMAN2L, LMF1, LMNA, LMOD2, LOXL2, LRRC31, LRRC72, LRRC75A, LRRC9, LRRK1, LSG1, LY6E, LZTFL1, MAGI1, MANBA, MAOA, MAP2K1, MAP2K5, MAP3K13, MAP3K14, MAP3K15, MAPK1, MAPK12, MBD5, MBP, MCF2, MCF2L, MDGA1, ME1, ME2, MECOM, MED12L, MEF2A, MEGF11, MEIS2, MELTF, METTL24, MFAP3, MGAT5B, MKLN1, MLYCD, MMS22L, MNAT1, MPDZ, MPRIP, MRPL1, MRPL48, MRPL50, MRTFB, MSX2, MTERF3, MTMR12, MTOR, MYBPC3, MYD88, MYO1D, MYO1H, MYO5B, MYT1, N4BP2L2, NAALADL2, NAMPT, NAV2, NCAM1, NCK2, NCKAP1L, NCKAP5, NCOR2, NECAB1, NECTIN1, NEDD9, NEK6, NEURL1, NEURL1B, NEUROG2, NFIA, NFIC, NFKB1, NFYC, NHEJ1, NHLRC1, NHSL1, NIBAN1, NKAIN2, NOL12, NPAS3, NPL, NPNT, NR1D2, NR2F1, NR3C1, NTNG2, NTRK3, NTSR1, NUBPL, NUCB2, NUCLEOLIN, NUP155, NXPH3, OBI1, ODF1, OLA1, ONECUT2, OPHN1, OPRD1, OR52K2, OSTC, OTUD7B, OTULINL, OXCT1, OXR1, P2RY1, P3H2, PAK4, PANK1, PAPLN, PARN, PCBD2, PCMT1, PCNX2, PDE3B, PDGFD, PDHX, PEMT, PERP, PEX14, PFKFB3, PFKP, PGBD5, PHACTR4, PHF12, PHKG1, PHYH, PIAS2, PIAS3, PIGN, PIK3R1, PIP4K2A, PIP4K2B, PIP4P2, PITRM1, PKHD1, PKIG, PLA2G12B, PLD1, PLEKHG4B, PLEKHG7, PLEKHS1, PLS1, PLS3, PLXDC1, PLXNA2, PLXNB2, POLE, POMP, POT1, PPM1A, PPM1L, PPP1R12A, PPP1R12B, PPP1R14D, PPP2R2B, PPP2R2C, PPP3CA, PPP6R2, PRAG1, PRDM2, PREX1, PRICKLE2, PRKACB, PRKAG2, PRKAR2B, PRKCE, PRKCH, PSMA3, PSMD6, PSME3, PSTPIP1, PTCHD1, PTDSS1, PTPN11, PTPN14, PTPN3, PTPN6, PTPRA, PTPRE, PTPRG, PTPRN, PURA, PXMP4, QKI, QTMAN, RAB10, RAB11FIP3, RAB44, RAB6A, RABGEF1, RAC2, RAD21, RAD51B, RALGAPA1, RALGAPB, RAP1GAP2, RARB, RASAL2, RASGRF1, RASGRP1, RB1, RBFOX3, RBM20, RBM22, RBMS3, RCOR1, RERE, RETREG1, RFTN1, RHOQ, RIC1, RIMS4, RIOX2, RIPOR2, RNF10, RNF111, RNF144B, RNF152, RNF17, RNF216, RNF220, ROR1, RPH3A, RPIA, RSU1, RTN1, SAMD11, SAMD13, SAMD7, SASH1, SBNO2, SCAF4, SCAPER, SCMH1, SCML2, SDC2, SDE2, SDK1, SEH1L, SEMA3B, SEMA4A, SEMA4G, SERGEF, SETDB1, SETDB2, SEZ6L, SF3B4, SH2B3, SH3GL1, SH3PXD2A, SH3RF3, SH3TC2, SHANK2, SIL1, SKA1, SLC17A6, SLC1A3, SLC25A33, SLC2A13, SLC36A1, SLC39A3, SLC43A2, SLC48A1, SLC4A8, SLC6A13, SLC75A1, SLC7A1, SLC7A5, SLIT3, SMAD6, SMAP2, SMG6, SMYD2, SND1, SNRK, SNRPA1, SNTN, SOBP, SOCS7, SOD1, SOD2, SORL1, SORT1, SOS2, SPAG16, SPATA13, SPIDR, SPIRE1, SPSB4, SRBD1, SREBF1, SRGAP3, SRL, SRPK2, SRSF1, ST3GAL1, ST3GAL3, ST3GAL4, ST6GAL1, ST6GAL2, ST7, ST7L, STAG1, STAM2, STC1, STIM1, STIMATE, STK10, STK11, STK3, STK4, STYX, SUPT3H, SWT1, SYNJ1, TACC1, TAF1, TAF2, TAF3, TAFA2, TAOK1, TBC1D14, TBC1D4, TBC1D5, TBKBP1, TBX5, TDRD3, TEC, TECTA, TEKT5, TENM2, TFAP2B, TFDP2, TFIP11, THADA, THAP5, THOC7, THSD1, THSD4, TLK2, TLX3, TMCC3, TMEFF2, TMEM178B, TMEM179, TMEM245, TMEM260, TMEM263, TMEM80, TMEM94, TNFAIP3, TNFRSF11A, TNNI2, TNRC6C, TOX3, TRABD2B, TRAF7, TRAM2, TRIM35, TRIOBP, TRMT13, TRMU, TRPM8, TSC22D1, TSHZ2, TSNARE1, TSPAN13, TTC39C, TUB, TUBD1, UBE2E1, UBE2E2, UBE2R2, UBLCP1, UBTD2, UGGT2, ULK4, UNC5C, UNC5D, UNC79, UPRT, URB1, UXS1, VDAC1, VEPH1, VEZT, VWA3B, WASHC5, WDR44, WDR45B, WDR47, WDR7, WDR82, WDR89, WDSUB1, WIPI2, WLS, WNT2B, WNT9A, WSB1, XYLT1, YEATS2, ZBTB47, ZC3H18, ZC3H7A, ZCCHC14, ZCCHC24, ZEB1, ZEB2, ZFAND6, ZMYND11, ZNF341, ZNF346, ZNF362, ZNF385B, ZNF398, ZNF407, ZNF451, ZNF516, ZNF638, ZNF76, ZNRF1
Column: 12864_2023_9342_MOESM5_ESM.xlsx-CG-methylation_in_RA_vs_RD-Unnamed_10
Caption: on gene expression, RNA-seq was conducted to identify the differentially expressed genes (DEGs) (Table **S5**)  Supplementary Material 5

Genes (978): A2ML1, AADACL4, AAMDC, ABCA10, ABCA3, ABCC4, ABCG2, ABHD17C, ABHD8, ABLIM1, ABTB2, ACAD10, ACBD6, ACER3, ACSF3, ACSL1, ACSS2, ACTR2, ACVR2A, ADAM10, ADAM9, ADAMTS2, ADCK1, ADCY3, ADIPOR2, ADK, ADPRS, ADRA1D, ADRA2A, AGAP3, AGK, AGO2, AGPAT5, AHR, AIG1, AIPL1, AKAP11, ALDH1A3, ALDH3A2, ALK, ALOX5, ALS2, AMN, ANGEL2, ANHX, ANKHD1, ANKIB1, ANKK1, ANKRD11, ANKRD12, ANO8, ANXA6, AOPEP, AP4S1, APTX, ARAP2, ARHGAP23, ARHGAP26, ARHGAP32, ARHGEF10L, ARHGEF12, ARHGEF18, ARID1B, ARID3A, ARID3B, ARK2N, ARMC9, ARNT2, ARPP21, ARRDC2, ASB1, ASB7, ASTN2, ATAD2B, ATG14, ATG4B, ATOSA, ATP10B, ATP13A3, ATP2A3, ATP6V0A1, ATP7A, ATP8A2, AXIN1, B3GLCT, B3GNT7, B3GNT9, B4GALT2, B4GALT5, BANP, BAP1, BBX, BCKDHB, BCOR, BLTP3B, BMP4, BPIFB4, BPIFC, BRCA1, BRD4, BRPF1, BSN, BSPRY, C1QL4, C1S, C1orf21, C2CD2, C9orf78, CABLES1, CACHD1, CACNA1E, CACNB2, CACNB4, CADM1, CAMKMT, CAMTA1, CAPN2, CAPRIN2, CAPZB, CARD10, CARMIL1, CASK, CASKIN1, CBS, CCDC146, CCDC170, CCDC186, CCDC69, CCT6A, CD82, CD99, CDC34, CDH4, CDK2AP1, CDK5RAP2, CDRT4, CENPF, CEP68, CEP85L, CFH, CHAT, CHCT1, CHL1, CHRAC1, CHRNA2, CHST11, CISH, CLCA2, CLCN5, CLDN10, CLIC5, CLINT1, CLIP1, CLPB, CLSTN2, CLU, CLYBL, CMC1, CMIP, CNMD, CNNM2, CNTN1, CNTN4, COCH, COL14A1, COL24A1, COL26A1, COL3A1, COL5A1, COL7A1, CORO1C, COX5A, CPD, CRACDL, CRCP, CREBL2, CRTC1, CRTC2, CRY1, CRYBA4, CSMD2, CSNK2A1, CSTPP1, CTBP2, CTH, CTNNA1, CTNS, CUBN, CUX1, CYB5R4, CYLD, CYP2J2, CYP39A1, CYP7B1, CYTH1, DAB1, DALRD3, DAZAP2, DBX2, DCC, DCLK1, DCP1A, DCPS, DCTN1, DDHD1, DDX18, DDX3X, DELE1, DENND5A, DEPDC1B, DEPTOR, DGAT2, DHRS11, DHRS7, DIP2A, DIP2B, DIP2C, DIS3L2, DKK2, DLC1, DLG1, DMD, DNAAF2, DNAH17, DNM3, DNMT3A, DOCK3, DOHH, DOK5, DOP1A, DPP9, DPYSL5, DRC5, DRG2, DSC1, DSCAM, DSCAML1, DST, DSTYK, DTNA, DTX2, DUOX2, DUSP10, DUSP29, DUSP5, DUSP8, DYM, DYNC1I2, DYRK3, DYRK4, DYSF, E2F1, E2F5, EAF2, ECPAS, EEF1D, EEIG1, EFCAB11, EFNA2, EIF1, EIF3A, EIF3H, EIF4G3, ELF1, ELL, ELMOD3, ELOVL2, ELOVL4, ELP3, EMC1, ENAH, ENDOG, ENTPD3, ENTPD7, EPB41, EPG5, EPHA5, EPHB1, EPHB2, EPHB3, ERBB3, ERBIN, ERCC8, ERICH5, ERLEC1, ERMN, ESRP2, ETNK2, ETS1, ETV1, EVI5L, EXOC4, EXOC6B, EXOSC2, EXT1, FADS2, FAF2, FAM107B, FAM135B, FAM184A, FAM193A, FAM193B, FAM194C, FARP1, FARP2, FAT3, FAXDC2, FBXL2, FECH, FGD3, FGF16, FGFR3, FGFRL1, FGL1, FHL3, FLOT2, FMNL2, FNIP1, FOXN3, FOXO3, FRAS1, FRMD5, FRMPD4, FSTL4, FYCO1, FZD2, GAB2, GABBR2, GADD45B, GAK, GALNT1, GALNT10, GALNT13, GALNT5, GALNT6, GALNT9, GAREM1, GBF1, GCNT2, GDPD5, GFRA4, GGT5, GHITM, GIGYF2, GIT1, GJC1, GLB1, GLG1, GLUD1, GMDS, GMPS, GNG10, GNG2, GNS, GPATCH8, GPC1, GPC3, GPC5, GPC6, GPR179, GRAMD2A, GRHL2, GRID2, GRK3, GRK4, GRTP1, GSAP, GSE1, GTF2IRD1, GULP1, GUSB, H1-10, HADHA, HAO1, HAUS6, HAVCR2, HDAC4, HDAC7, HECA, HECTD1, HECW2, HEG1, HHAT, HIPK3, HMBOX1, HNF1B, HOXB2, HPSE2, HS3ST3B1, HS3ST4, HS6ST2, HSF2BP, HTT, HYDIN, IBTK, IFI27, IFITM3, IGF1R, IGF2BP3, IGFBP2, IKZF2, IL12RB2, IL17RD, IL23R, IL2RB, IMMP1L, IMMP2L, INHBB, INPP4B, INPP5A, INPPL1, INSR, IPO13, ITGA11, ITGA8, ITGAV, ITGB2, ITK, ITPK1, ITPR1, ITPR3, IVD, JADE3, JAZF1, JMJD1C, JPH3, KANK4, KANSL1, KCNB1, KCND2, KCNG4, KCNJ12, KCNK13, KCNK2, KCNMB2, KCNMB4, KCNT1, KCNT2, KDM5B, KHDRBS3, KIF25, KIF26A, KIF3B, KIF3C, KIF4A, KIFBP, KIRREL3, KLF12, KLHDC1, KLHDC8A, KLHL12, KLHL26, KLHL29, KLHL32, KMT2C, KRT80, KSR1, KTN1, L2HGDH, LAMA3, LAMC2, LAMP1, LAMTOR1, LAPTM5, LARP1B, LARS1, LATS1, LDAH, LDB2, LDLRAD3, LDLRAD4, LEKR1, LFNG, LGR6, LHCGR, LHFPL3, LHX1, LIG4, LIMD1, LIN54, LMF1, LMF2, LMOD2, LONRF1, LPP, LRCH1, LRIF1, LRIG3, LRRC31, LRRC37A, LRRC3B, LRRC75A, LRRK1, LRRN2, LSM11, LYST, MAGI1, MAGT1, MAML3, MANF, MAOA, MAOB, MAP4, MAP6, MAPK4, MAPKAP1, MAPRE2, MAPT, MBD3, MBNL3, MBP, MCM9, MDGA1, ME2, MED20, MED24, MEIKIN, MGAT5B, MICOS10, MINDY1, MINDY3, MKLN1, MLLT10, MLLT6, MMS22L, MN1, MPRIP, MRPS18B, MSMB, MTCL2, MTMR4, MTMR9, MTOR, MXD3, MXD4, MXRA7, MYBL1, MYO1D, MYO1G, MYO5B, MYO7A, N4BP2L2, NAA25, NAGLU, NALCN, NALF1, NAMPT, NARS2, NAV1, NAXD, NCALD, NCAM1, NCAN, NCKAP1L, NCOR2, NDFIP2, NDST1, NDST2, NEDD4, NEDD9, NEURL1, NFATC2, NFATC3, NFIA, NFIC, NGFR, NGLY1, NICN1, NID2, NIN, NKRF, NKX2-6, NLN, NME7, NMNAT2, NPAS3, NPEPPS, NR1D2, NR2F1, NR4A3, NRG3, NSD1, NT5C2, NTN1, NTNG1, NTRK3, NUDT14, NUDT9, NUMA1, NUP214, NUP43, NUP93, NYX, OBI1, OPCML, OPLAH, OPTN, OSBPL11, OTULINL, OVCH1, OXR1, PAPPA2, PATJ, PAX7, PBK, PBX3, PCBP3, PCDHGA10, PCLO, PCNA, PDGFC, PDIA5, PDLIM4, PDPR, PDZD2, PDZD8, PGAP2, PGF, PGM2, PHACTR3, PHACTR4, PHC1, PHF11, PHF7, PHKG1, PHLDA3, PHLDB1, PHLPP1, PI4KB, PIERCE1, PIGN, PIK3R1, PINX1, PIP4K2A, PIP4P2, PIP5K1A, PITPNM2, PKHD1, PLA2G4A, PLAG1, PLAT, PLAU, PLCB1, PLCG2, PLCH1, PLCL2, PLD1, PLP1, PLPP6, PLPPR5, PLVAP, PLXNA2, PLXNB2, PNPLA4, POGZ, POLA1, POLDIP3, POLR1E, POLR3B, POMP, POT1, PPARGC1A, PPHLN1, PPM1B, PPM1H, PPM1L, PPP2R2B, PPP2R5E, PPP3CA, PPP6R3, PRDX3, PRDX6, PRICKLE1, PRKACB, PRKAG2, PRKCE, PRMT3, PROB1, PRPF8, PRPH2, PRPS2, PSKH1, PSTPIP1, PTBP1, PTCHD1, PTK2, PTPN11, PTPN14, PTPN6, PTPRD, PTPRF, PTPRG, PTPRT, PUS7L, PWP1, PXN, QSER1, QTMAN, RAD51, RAD51B, RAI1, RALBP1, RALGPS1, RANBP3, RAP1GAP2, RAP1GDS1, RAPGEF1, RARB, RASAL2, RASGEF1C, RBFOX1, RBFOX3, RBM20, RBMS3, RCBTB1, RCN1, RELN, RERE, RETREG1, REXO1, RFFL, RFX3, RGMA, RGN, RGS12, RGS19, RHOU, RIC1, RIC8A, RLBP1, RNF111, RNF121, RNF123, RNF216, RNF220, RNF24, RNF38, RPL13, RPS6KC1, RREB1, RRP1B, RSBN1L, RSRC1, RTCB, RUNX1, RUNX2, SACS, SAMD10, SAMD11, SBNO1, SBNO2, SCAMP4, SCFD2, SCHIP1, SCML2, SCNN1G, SDC2, SDC4, SEC14L1, SEC22C, SEL1L, SEMA3B, SEMA4A, SEMA5A, SEMA5B, SERHL2, SERTAD2, SFXN5, SGCA, SGCD, SGK3, SH3BGRL2, SH3RF3, SHROOM2, SIL1, SIM2, SINHCAF, SKAP2, SLBP, SLC13A1, SLC22A2, SLC25A12, SLC25A27, SLC25A36, SLC2A1, SLC38A1, SLC38A3, SLC38A6, SLC39A11, SLC39A3, SLC41A2, SLC45A3, SLC46A3, SLC4A11, SLC4A8, SLC5A12, SLC6A2, SLIT1, SLIT3, SLMAP, SLX4, SMAD3, SMAD4, SMARCC1, SMG6, SMOX, SMYD4, SNAP47, SNW1, SNX30, SNX31, SOCS5, SOD3, SORL1, SOX10, SOX11, SOX9, SP3, SPAG1, SPAG16, SPATA13, SPECC1, SPIDR, SPON1, SPRED2, SPTBN5, SPTLC2, SPTSSA, SQLE, SRGAP3, ST3GAL1, ST3GAL3, ST7, STAG1, STARD13, STC1, STIM1, STK31, STK35, STK38L, STX8, STYX, SUMF1, SUMF2, SUPT6H, SUSD5, SVOP, SWT1, SYCP2, SYDE2, SYNGR1, SYNJ1, SYNJ2BP, SYNRG, TACC1, TAF2, TANGO6, TASOR2, TBC1D4, TBC1D5, TBC1D8, TBCEL, TBCK, TCF7L2, TECTA, TENM2, TENT5A, TESK2, TESPA1, TGFBR2, THAP5, THG1L, THRB, THSD1, THSD7B, TIAM1, TICRR, TIMM17A, TIPARP, TLE5, TMEFF2, TMEM131, TMEM132B, TMEM135, TMEM167A, TMEM178B, TMEM248, TMEM263, TMEM94, TMTC4, TNFRSF11A, TNIK, TNKS, TNMD, TNRC6A, TNRC6C, TNS4, TOP1MT, TOX, TOX3, TPCN1, TPP2, TPTE2, TRAF7, TRIM2, TRIM47, TRIM9, TRPS1, TSC22D1, TSHZ1, TSNARE1, TSPAN12, TSPAN13, TSPAN18, TSPAN7, TTC12, TUBA1C, TUBGCP4, TWIST1, TWNK, TWSG1, TXNRD1, UBAP2, UBAP2L, UBASH3B, UBE2E2, UBN1, UBR2, UBR4, UGCG, ULK2, UMODL1, UNC13A, UNC5C, USP32, USP46, UTP25, VASH2, VEPH1, VEZT, VKORC1L1, VPS37B, VPS53, VWDE, WARS2, WASL, WBP4, WDR7, WDR82, WDR89, WDTC1, WIPF1, WLS, WNT7A, WNT7B, WSB1, WWOX, WWP2, XPR1, YPEL2, ZBTB16, ZBTB46, ZBTB7A, ZCCHC4, ZDHHC8, ZEB1, ZEB2, ZGRF1, ZMAT4, ZNF157, ZNF438, ZNF467, ZNF618, ZNF804A, ZNHIT6, ZNRF2, ZSWIM5, ZSWIM7
Column: 12864_2023_9342_MOESM5_ESM.xlsx-CG-methylation_in_RD_vs_RI-Unnamed_10
Caption: on gene expression, RNA-seq was conducted to identify the differentially expressed genes (DEGs) (Table **S5**)  Supplementary Material 5

Genes (993): A2ML1, ABCB9, ABCC4, ABCG2, ABHD5, ABI3BP, ABL1, ABLIM1, ABTB2, ACACA, ACACB, ACBD6, ACCS, ACSF3, ACSL1, ACSL6, ACSS3, ACTN1, ACVR2A, ADAM12, ADAMTS12, ADAMTS2, ADAMTS9, ADCY10, ADCY2, ADD3, ADGRD1, ADGRD2, ADGRL2, ADGRL3, ADI1, ADRA1A, AGBL1, AGBL4, AGO2, AGPAT3, AGPAT4, AHCYL2, AK4, AKAP11, AKAP13, AKAP6, AKR1A1, AKR1D1, ALDH1L2, ALMS1, ALOX5, AMN, ANKFN1, ANKIB1, ANKK1, ANKRD60, ANKS1A, ANO6, ANP32E, ANXA11, AP1B1, AR, ARAP2, ARFGEF3, ARHGAP12, ARHGAP26, ARHGAP8, ARHGDIB, ARHGEF10L, ARHGEF12, ARHGEF2, ARID3A, ARID3B, ARMC9, ARMH4, ARSJ, ASAP2, ASAP3, ASB18, ASCC2, ASTN2, ATAD2B, ATF6, ATG14, ATG7, ATP11A, ATP1B1, ATP2A3, ATP7B, ATP8A2, ATP8B1, ATP9A, ATXN7, AXIN1, B3GNT7, B4GALNT3, B4GALT4, BACH2, BANK1, BANP, BCOR, BEND5, BEND6, BHLHE40, BICD1, BLTP3A, BMP2, BTBD7, BTRC, C1QTNF7, C1orf159, C2CD2, C5AR1, C8orf88, CAB39L, CACHD1, CACNA1G, CACNA2D4, CACNB4, CACNG2, CALCR, CAMK1G, CAPZB, CARD11, CARMIL1, CASP7, CAV1, CBFA2T2, CBLN4, CBS, CCDC13, CCDC146, CCDC170, CCDC186, CCDC43, CCDC68, CCDC70, CCN1, CCNF, CCSER1, CCT2, CCT6A, CD2AP, CD82, CDC42EP3, CDH4, CDH6, CDH7, CDK15, CDK19, CECR2, CELF1, CENPC, CEP295, CEP63, CFAP74, CFAP77, CHD2, CHD6, CHL1, CHST11, CHUK, CIBAR1, CIRSR, CLCA2, CLCN5, CLDN8, CLIC5, CLIP1, CLPB, CMTM6, CNNM2, CNOT1, CNOT2, CNR1, CNTLN, CNTN1, COCH, COG3, COL17A1, COL1A2, COL21A1, COL4A6, COL7A1, CORO1C, CPAMD8, CPQ, CROCC, CSF2RB, CSPG4, CSRNP1, CSTF3, CTBP2, CTIF, CTNNA1, CUBN, CXXC5, CYP2J2, CYRIA, DAB2IP, DAG1, DAZAP2, DBX2, DCC, DCDC2B, DCLRE1A, DCLRE1C, DDB1, DDX10, DDX21, DDX3X, DENND1A, DENND2A, DEPTOR, DGKI, DGKZ, DHX36, DHX8, DIDO1, DIP2A, DIP2C, DIS3L2, DISC1, DLL4, DMD, DMGDH, DNAAF8, DNAJC16, DNASE2B, DNMT3A, DOCK7, DOK2, DOK5, DPP8, DPYSL2, DQX1, DRD2, DSCAM, DTNA, DTWD2, DTX2, DUOX2, DUSP29, DUSP5, DYM, DYNC1I1, DYNC1I2, DYSF, EAF1, ECE1, EDA2R, EDN3, EEA1, EFHC2, EFNB1, EHF, EIF3D, ELAVL1, ELFN1, ELL, ELP3, ELP4, EMC2, EMC8, EML1, EN2, ENDOD1, ENO1, EPB41L3, EPB41L4B, EPB41L5, EPHB2, ERC1, ERICH1, ERICH6B, ESCO2, ETS1, ETV1, EVA1C, EVL, EXOC3L4, EXOC4, EXOC5, EXOC6B, EXT1, F8, FAM107B, FAM76A, FANCA, FANCI, FANCM, FARP1, FARP2, FAT3, FBXL5, FBXO34, FECH, FGF1, FGFR2, FGFRL1, FHL3, FLI1, FLT1, FNDC7, FNIP1, FOS, FOXD1, FOXN3, FRMD6, FRMPD4, FSTL4, FTO, FUNDC2, FXYD6, FYTTD1, FZD6, GAB2, GABRG2, GAD1, GALK1, GALNS, GALNT10, GALNT15, GALNT5, GALNT9, GATA5, GCAT, GCM1, GCNA, GEMIN8, GFI1, GFRA2, GFRA4, GGT5, GHITM, GLB1, GLDC, GLG1, GLIPR1, GOLPH3L, GORAB, GOT2, GPATCH2, GPC3, GPC4, GPC6, GPR152, GPR174, GPR26, GPR63, GRAMD2A, GRB10, GRHL1, GRID2, GRIK2, GRIK3, GRIN2B, GRIP1, GRM4, GSE1, GTPBP1, HBB, HDAC10, HDAC7, HDAC9, HECTD1, HECW1, HEMK1, HEPACAM2, HEPHL1, HHATL, HINFP, HMBOX1, HNF1B, HOOK1, HPRT1, HS6ST1, HS6ST2, HSD17B12, HSF2BP, HSPA12A, HSPA14, HTR2A, HYDIN, IARS2, IDE, IFI6, IFT25, IGDCC3, IGF1R, IGF2BP3, IGF2R, IGFBP2, IGFBP4, IGSF21, IGSF9B, IKZF2, IL12A, IL17D, IMMP2L, IMPA2, INCENP, INHBB, INKA2, INPP4B, INSC, INSR, INTS10, INTS9, IPMK, IPO8, IRF1, ITGB1, ITGB8, ITM2B, ITM2C, ITPK1, ITSN2, JADE1, JAZF1, JCAD, JDP2, KANK4, KBTBD12, KCNB1, KCNC2, KCNH5, KCNH8, KCNJ3, KCNMB4, KCNT1, KCTD1, KCTD10, KCTD16, KCTD17, KDM1B, KDM4B, KDM5B, KHDRBS2, KIAA0319L, KIAA1958, KIF16B, KIF1B, KIF6, KIRREL3, KLHDC8A, KLHL28, KLHL36, KMT2C, KRIT1, KTN1, KYAT1, LAMA5, LARS1, LATS1, LDLRAD4, LEKR1, LEMD3, LEPR, LFNG, LGR4, LHFPL3, LHX1, LIMK2, LLGL1, LMF1, LMNA, LRIF1, LRIG2, LRP11, LRP12, LRP2, LRP4, LRRC27, LRRC43, LRRC75A, LRRK1, LY75, LYPD6B, MAFA, MAGI1, MAN1A2, MANEAL, MAP3K13, MAP3K15, MAP3K8, MAP4, MAP4K5, MAP6, MBD5, MBNL1, MBNL3, MCF2L, MCM5, MCM9, MCOLN2, MCUB, MDFI, MED27, MEGF11, MEGF6, MEIG1, METTL14, METTL24, MGAT5B, MGLL, MIER1, MINDY3, MLLT10, MLYCD, MMP17, MMRN2, MPRIP, MPST, MRAP2, MRPL14, MRPL19, MRPL48, MSL1, MSRA, MTHFSD, MTMR3, MTMR4, MTMR8, MYCL, MYO10, MYO1H, MYO6, N4BP2L2, NAA15, NAALAD2, NAALADL2, NALF1, NAP1L1, NAV1, NCAM1, NCAN, NCKAP5, NCOA2, NCOR2, NDFIP1, NDFIP2, NDNF, NDUFS5, NEBL, NECAB1, NEDD4L, NEURL1, NEXMIF, NEXN, NFASC, NFATC2, NFATC3, NFIA, NFIB, NHLRC2, NKAIN1, NKIRAS1, NKTR, NME3, NMRAL1, NMT2, NOL12, NOS1, NR1D2, NR2F1, NR4A3, NRIP1, NRIP2, NT5C2, NTN1, NTN3, NTNG2, NTRK1, NTRK3, NTSR1, NUCB2, NUDT14, NUP210L, NWD2, NYX, OBSL1, OGFOD1, OPCML, OPHN1, OSBPL11, OSBPL8, OXR1, OXSM, P2RY1, PAAF1, PACS2, PADI1, PALM2AKAP2, PANX1, PASK, PATJ, PAX7, PBX3, PCBP3, PCDH10, PCDHGA10, PCDHGC3, PCSK6, PCYT2, PDE3B, PDE8B, PDGFB, PDGFC, PDHX, PDIA5, PDLIM5, PDSS2, PDZD2, PEBP4, PEMT, PERP, PEX1, PFKFB3, PGAP2, PGCKA1, PHACTR3, PHACTR4, PHETA1, PHLDB1, PHYH, PIAS3, PIK3AP1, PINX1, PIP4P2, PIP5K1A, PITPNM2, PKDCC, PKHD1, PKIG, PLA2G4A, PLCG2, PLD1, PLEKHA5, PLEKHA7, PLEKHG4B, PLEKHJ1, PLEKHO1, PLEKHO2, PLEKHS1, PLP1, PLS1, PLXDC1, PLXNA1, PMAIP1, PMEPA1, POGLUT2, POGZ, POLA1, POLDIP3, POLE, POLR1A, POLR3B, POR, PPIL4, PPM1A, PPP1R14D, PPP2R5A, PPP3CA, PRDM12, PRDM15, PRICKLE1, PRICKLE2, PRKCH, PRPF39, PRRX1, PRTG, PSMA7, PSMD6, PSTPIP1, PTAFR, PTBP1, PTCHD1, PTDSS1, PTGER3, PTK2B, PTPN11, PTPN2, PTPN22, PTPRA, PTPRE, PTPRG, PTPRN, PTPRT, PUS7L, PWWP2B, PXN, RAB11FIP3, RAB23, RAB2A, RAB6A, RAF1, RALB, RALGAPA2, RALGPS1, RAP1GAP2, RAP1GDS1, RAPGEF1, RAPGEF6, RARB, RASAL2, RASGRP3, RAVER2, RB1, RBBP8NL, RBFOX1, RBM20, RBMS1, RBMS3, RBPMS, RCN1, RERE, RET, RETREG3, REXO1, RGMA, RHOBTB2, RHOQ, RIC8A, RIMKLB, RIN3, RLBP1, RMP64, RND2, RNF19A, RNF20, RNF216, RNF220, ROR1, RP1L1, RP2, RPA1, RPGRIP1L, RPH3A, RPIA, RRP1B, RSPO1, RSU1, RUNDC3B, RUNX1, RUNX2, SACM1L, SACS, SAMD11, SAMD13, SAMD4A, SAMM50, SBNO2, SCAPER, SCARA5, SCFD2, SCHIP1, SCLT1, SCMH1, SDC2, SDC3, SDHAF3, SDK1, SEC16B, SEC22A, SEC22C, SEH1L, SEMA3B, SEMA4A, SEMA5A, SEMA5B, SEPHS1, SERGEF, SERPINE2, SERTAD2, SETD2, SETDB1, SFXN5, SGCG, SH2B3, SH3GL1, SH3GL2, SH3GLB1, SH3GLB2, SH3PXD2A, SH3RF3, SHISA9, SHOC2, SHOX, SIL1, SIM1, SIPA1L2, SKAP2, SKI, SLC13A3, SLC18A2, SLC22A5, SLC25A13, SLC25A26, SLC25A33, SLC25A36, SLC26A9, SLC27A4, SLC2A5, SLC39A11, SLC45A4, SLC48A1, SLC6A13, SLC7A1, SLC9A1, SMAD3, SMAP2, SMCHD1, SMYD2, SNAPC1, SND1, SNTN, SNW1, SOBP, SOCS7, SOD2, SORCS1, SOX6, SOX9, SPAG16, SPATA13, SPG11, SPRY4, SPTBN1, SPTLC2, SRPK2, SSH1, SSH2, SSR3, SSX2IP, ST3GAL4, ST3GAL5, ST6GAL2, ST6GALNAC3, ST8SIA6, STAB1, STAG1, STAM2, STARD13, STAT4, STING1, STK35, STRA8, STX8, STXBP4, SUMF1, SUPT3H, SUSD6, SVOP, SYCP2, SYDE2, SYNJ1, SYNM, TACC1, TAF1, TAF2, TAF4, TAGLN, TANGO6, TAOK3, TASOR2, TBC1D22B, TBC1D5, TBCD, TCF15, TCF20, TENM1, TERF2, TFAP2D, TFDP1, TFDP2, TFRC, TGFBR2, THADA, THAP4, THRA, THSD7A, THSD7B, TIAM1, TIPARP, TIPIN, TLL2, TLN1, TM9SF4, TMC2, TMCC3, TMEFF2, TMEM131, TMEM135, TMEM178B, TMEM184B, TMEM245, TMEM263, TMPRSS6, TMTC4, TNFRSF11A, TNFRSF11B, TNIK, TNKS, TNRC6C, TOP1, TOP2A, TOP3A, TP53RK, TPCN1, TPH2, TPP2, TRABD2B, TRAF1, TRAPPC9, TRIM13, TRIM27, TRIM9, TRIOBP, TRPM2, TRPM3, TSC22D2, TSNARE1, TSPAN13, TSPAN18, TSPAN4, TSPAN5, TSPAN7, TST, TTC12, TTC29, TTR, TUBD1, UBAP2, UBAP2L, UBE2Q2, UBE2V1, UBE2V2, UBE3D, UBLCP1, UBR2, UBXN10, UGT8, UHRF1, ULK1, UMODL1, UNC5C, UPF2, USP34, USP46, USP6NL, UST, UTP11, UTP14A, UVRAG, VAPB, VDR, VEZT, VIPR1, VPS50, VPS53, VWDE, WASHC4, WBP1L, WDR24, WDR33, WDR35, WDR59, WDR7, WDR91, WNK1, WNT11, WWOX, ZBTB37, ZBTB44, ZBTB46, ZBTB47, ZC3H18, ZCCHC14, ZCCHC24, ZDHHC17, ZEB1, ZFAND6, ZFHX3, ZMYM3, ZMYND11, ZNF157, ZNF398, ZNF407, ZNF436, ZNF451, ZNF618, ZNF800, ZNHIT6, ZP2, ZRANB1, ZSWIM7
Column: 12864_2023_9342_MOESM5_ESM.xlsx-CG-methylation_in_RA_vs_RI-Unnamed_10
Caption: on gene expression, RNA-seq was conducted to identify the differentially expressed genes (DEGs) (Table **S5**)  Supplementary Material 5

Paper: PMC10294383 (part 1 of 2)
